Paper: PMC9747945
Source: Rummagene, which extracts columns of genes from supplementary tables. Genes are given as human symbols even where the study used another organism, and not in the table's order.

Column: Table1.xlsx-Table_S3-Unnamed_2
Caption: Click here for additional data file
Genes (19): ACE2, FURIN, IFITM3, IFNAR1, IFNAR2, IKBKG, IRF3, IRF7, IRF9, MX1, OAS1, STAT1, STAT2, TBK1, TICAM1, TLR3, TMPRSS2, TRAF3, UNC93B1

Column: Table1.xlsx-Table_S6-Unnamed_5
Caption: Click here for additional data file
Genes (6): ABO, APOE, ATP5PO, ITSN1, RASIP1, SPON1

Column: Table1.xlsx-Table_S7-Unnamed_5
Caption: Click here for additional data file
Genes (7): ABO, APOE, ARID3A, ATP5PO, IFNAR2, ITSN1, SPON1

Column: Table1.xlsx-Table_S9-Unnamed_10
Caption: Click here for additional data file
Genes (9): FURIN, IFITM3, IFNAR2, IRF3, MX1, STAT1, TICAM1, TMPRSS2, UNC93B1

Column: Table1.xlsx-Table_S10-Unnamed_10
Caption: Click here for additional data file
Genes (9): FURIN, IFITM3, IFNAR2, IRF3, OAS1, STAT1, TICAM1, TRAF3, UNC93B1
